Paper: PMC13640056
Gene lists read by software from the paper's tables and supplementary files (Rummagene). Names were converted to human gene symbols, whatever the organism studied; row order is not kept.

Column: ACEL-25-e70736-s004.xlsx-A_SR29384-Common_name
Genes (98): APEX1, MAPT, COMT, KDR, ARG1, BCL2, ST6GAL1, AR, LCK, AKR1A1, MMP2, TOP1, ALOX5, AKR1B1, CA3, MAOA, ABCB1, EGFR, SYK, ADORA1, CXCR1, MMP12, BMP1, MMP7, PKN1, APP, NOX4, ADORA2A, ADAM17, HSD17B1, GRK6, PLG, AKR1C1, PTPRS, HSD17B2, PIK3R1, NUAK1, AKR1C3, PTPN1, GLO1, NAE1, PLK1, MMP13, CBR1, CA9, ABCC1, CA7, PARP1, KDM4E, CA12, AKR1C2, SRC, AKT1, CA1, PLA2G4A, ESR1, CA2, NEK6, CD38, ALOX15, AKR1B10, XDH, PIM1, JAK1, CTSL, PDE4C, MMP8, AMY1A, GPR35, MMP9, TNKS2, FYN, FLT3, MMP3, AKR1C4, GSK3B, CYP1B1, MMP1, MPO, BACE1, CA4, MAOB, CFTR, CALM1, CDK2, PLAA, ESR2, CYP1A1, TTR, PTGS2, MPI, TNKS, ABCG2, BCL2L1, CAMK2B, AURKB, MMP14, CYP19A1

Column: ACEL-25-e70736-s004.xlsx-B_SR31133-Common_name
Genes (96): CALM1, DPP4, PTPN1, HSD17B2, PARP1, FYN, ABCG2, F3, CTSL, ABCB1, GCGR, BCL2L1, CA4, MMP9, TLR9, HDAC9, GPR35, NOX4, KDR, MAOA, KDM4E, ESR2, ST6GAL1, MMP12, ALOX5, NEK2, EPHX2, ALOX15, PIK3R1, TTR, AKR1C3, HDAC11, GABRA1, FLT3, AKT1, MPO, AKR1B10, XDH, ADORA1, CA12, PTGS2, NAE1, MMP2, TNKS, AMY1A, MMP3, AKR1C1, ARG1, HPGDS, IGF1R, CDK2, ALOX5AP, GLO1, MAOB, SCD, CXCR1, HDAC4, SF3B3, CTSB, AKR1B1, APEX1, GSK3B, CFTR, AKR1C4, CYP1A1, ESR1, TNKS2, EGFR, PPARG, HDAC7, AKR1C2, SYK, CBR1, PKN1, AKR1A1, APP, TERT, CA9, HSD17B1, MMP13, PTPRS, MYLK, GABRA5, DAPK1, CA2, CA1, NEK6, HDAC5, CAMK2B, CYP19A1, CA7, MMP1, ACP1, ABCC1, TRPV1, CA3

Column: ACEL-25-e70736-s004.xlsx-C_NC_Unique-Common_name
Genes (102): KDM4E, MMP2, ALOX12, TERT, PIK3R1, ADORA1, ALK, APEX1, AKR1C4, PKN1, AKR1B1, ALOX15, ADORA3, MMP13, BACE1, GSK3B, PARP1, F2, PTK2, ESR2, AKR1C2, GPR35, DRD4, MAPT, AKR1C3, PLA2G1B, CA2, MMP12, AMY1A, APP, NEK2, GRK6, HSD17B2, CDK2, SRC, MAOA, TYR, CYP19A1, AKR1B10, CA14, ALOX5, MMP3, INSR, KDR, NEK6, SYK, TOP2A, ADORA2A, CAMK2B, EGFR, AKT1, CA3, CA12, AKR1A1, CXCR1, CYP1B1, AVPR2, ACHE, CA9, MYLK, CDK1, FLT3, ARG1, IGF1R, AHR, ESRRA, PLK1, CA6, PTPRS, ABCC1, NUAK1, PYGL, CA13, AURKB, PIM1, ST6GAL1, MET, BCHE, CA1, TTR, NOX4, CDK6, CA5A, ABCB1, AKR1C1, ABCG2, XDH, MMP9, PFKFB3, CSNK2A1, DAPK1, CA7, SLC22A12, CD38, PIK3CG, MPO, TNKS2, HSD17B1, CA4, AXL, MPG, GLO1

Column: ACEL-25-e70736-s004.xlsx-D_Fisetin-Common_name
Genes (98): ABCC1, KDR, SRC, CA9, ABCB1, CA7, ESRRA, GLO1, PARP1, AVPR2, AKR1C2, AKR1A1, TOP1, AKR1C3, MAPT, BACE1, APP, MMP12, AKR1B10, AURKB, IGF1R, CA5A, TNKS, ACHE, HSD17B2, PIK3CG, ADORA1, CA13, ARG1, MET, SLC22A12, HSD17B1, DRD4, MMP13, CYP19A1, ESR2, APEX1, PKN1, CDK2, MPO, CD38, F2, NOX4, ALOX5, PIM1, CA14, CDK6, MMP2, AKR1C1, AXL, CA3, PIK3R1, GPR35, DAPK1, ADORA2A, CA1, TERT, AKR1C4, TTR, CA4, EGFR, CA12, CSNK2A1, CYP1B1, AHR, CA6, MMP3, PLK1, INSR, MMP9, GSK3B, PYGL, CXCR1, PTPRS, ALOX12, PLA2G1B, KDM4E, AKR1B1, PTK2, FLT3, ALOX15, ABCG2, CAMK2B, XDH, TNKS2, NUAK1, MYLK, NEK2, TYR, NEK6, TOP2A, MPG, CDK1, MAOA, AKT1, SYK, ALK, CA2

Column: ACEL-25-e70736-s004.xlsx-E_Luteolin-Common_name
Genes (98): FLT3, CYP19A1, SRC, SYK, IGF1R, GSK3B, CA5A, ABCB1, AVPR2, AKR1C2, NEK6, PKN1, TOP1, MMP2, F2, PYGL, AURKB, KDM4E, CA7, MMP9, CA14, PTPRS, DRD4, GPR35, AKR1B10, TERT, MAOA, TYR, ADORA2A, ALK, CDK2, CYP1B1, ABCC1, MPO, MMP13, DAPK1, TNKS, PIM1, CA2, AKR1C4, ACHE, AMY1A, AXL, AKR1C1, CA13, GRK6, NUAK1, MET, KDR, CDK6, NEK2, PFKFB3, CXCR1, CSNK2A1, ESR2, ABCG2, NOX4, MMP3, CA6, CDK1, GLO1, PIK3R1, TNKS2, CAMK2B, ALOX12, CA4, CA9, CA12, ARG1, XDH, AKR1B1, HSD17B1, PTK2, AR, ESRRA, AHR, CFTR, CA1, TTR, AKT1, BACE1, ADORA1, AKR1C3, PTGS2, MMP12, ALOX15, EGFR, ALOX5, APP, CD38, PLA2G1B, ESR1, PLG, PLK1, CA3, HSD17B2, AKR1A1, PARP1
